Paper: PMC5850328
Gene lists read by software from the paper's tables and supplementary files (Rummagene). Names were converted to human gene symbols, whatever the organism studied; row order is not kept.

Column: mbo002183781st2.xlsx-S2A-_MARS-seq_CD14_Diff_genes-Table_S2A_Differential_genes_in_latently_infected_monocytes
Genes (135): SQSTM1, SPI1, RSAD2, PLD3, ARHGDIB, LGMN, KIAA0930, PLIN2, SERPINA1, NFKBIA, TMSB4X, HAMP, GNS, LGALS2, PSAP, CFD, TMSB10, CYP51A1, SPARC, IGSF6, ATP6AP1, TYROBP, SLAMF7, APOE, CTSS, PTGDS, STAT1, IFI6, NCF2, ADA2, SERPING1, B2M, SIGLEC1, LRRFIP1, MMP9, GRN, CD63, CFL1, PKM, AHNAK, CAPG, LGALS9, PGD, IFITM1, OAS1, CYP27A1, TREM2, GLRX, S100A4, FPR1, C5AR1, CD52, ACP5, FOSB, MX1, GRINA, TMEM176B, FOS, GPX4, GM2A, APOBEC3A, CYB561A3, LGALS3BP, PIK3R2, CHIT1, GPX1, CALR, LILRB4, UCHL1, SH3BGRL3, TCN2, GDF15, HSP90AA1, TNFSF12-TNFSF13, CTSL, LAMP1, CTSH, CIRSR, LHFPL2, ARPC1B, MAN2B1, CCL3, ITM2B, CCL4, CD81, IGF2R, GPNMB, CTSD, PLPP3, CD59, IFIT3, S100A9, CTSB, CD4, IFITM3, IFITM2, CTSA, CD14, IFI27, CXCL2, CXCL8, NUPR1, CST3, HLA-A, S100A11, CSTB, LGALS1, S100A6, HLA-DQA1, CD74, ITGB2, FCGRT, FLNA, H2AZ1, FBP1, APOC1, UQCRQ, TXNRD1, TALDO1, BRI3, RNF130, LGALS3, LITAF, ISG15, CTSK, FTH1, PMEL, CYBB, CD68, VIM, COX5B, MGST1, RGCC, PTAFR, LY6E
